Gene lists read by software from the paper's tables and supplementary files (Rummagene). Names were converted to human gene symbols, whatever the organism studied; row order is not kept.

Genes (1069): AP3B1 CASS4 ABAT POLL HMGCS1 GUCY2C FAM135B FNTB PGM3 OSGEP TMEM214 GCAT ATP13A1 DNMBP POLE2 ABCF2 LRP2 MGA GPR156 PELO PPP1R7 NCSTN CFTR TRAP1 FGB CDC45 EXOC4 UBA5 CEP152 UAP1 CWH43 EIF3A DDX23 GFM2 DCSTAMP APC ERBIN AMER1 CGNL1 BUD13 CDC5L MYOF BBS7 SUPT6H PEPD MAK16 NGDN USP40 KIF13A PMPCA ATP9B MET SLC35C1 ZC3H13 BPTF CDH17 NOP14 WDFY2 NLE1 BMS1 IARS1 PIGV SMARCA5 DSG3 PUS1 TNC ERCC3 SYTL2 MTTP BAZ2A RPAP1 POLR3C KRABD3 GUF1 NIT2 PUM3 GNL2 ATP6V1A FANCI DNAAF11 PIGT VWF SVIL ERGIC3 CNKSR1 PARP14 PTPRZ1 FAT1 PALMD UGGT1 DCHS2 CCDC13 PARP1 ALG3 CEP162 NARS1 TYW2 TTC21B SRP72 COG4 POLE CEP120 IBTK AATF NAT10 PSMB7 NPAT KRI1 MSH6 IGF2R OLA1 EGF UGP2 TOE1 C5 USP14 EIF2B2 SIGLEC1 PIGB PAFAH1B1 H6PD PRPF4 LINS1 LRBA OTOG NUP133 NHSL1 PGS1 NUDT12 COX15 VPS33A MYBBP1A GPNMB EXPH5 HYOU1 RFT1 LAMC3 GDI1 DDX1 PHRF1 NPC1 WDR7 MARS2 UROD MSTO1 LCMT1 SCCPDH LRSAM1 CCT3 WARS1 COL24A1 POLD3 VCAN SRCAP LTV1 SELP CWC27 WDR83 RUVBL2 CLCN7 POLR1B ASXL1 CILP ATP6V1B2 DARS1 CPSF3 DDX55 RCL1 CD101 TMEM131L FARSA TRMT5 IGHMBP2 SLC35B2 PCDH12 NUP155 CRNKL1 JMJD1C HDLBP FRMPD1 CC2D1B CHMP5 RAD50 PEX7 CDH5 EGFL6 ATP7A WDR19 CUL9 VPS18 MTBP GANC KIAA0753 ITGA4 SMC3 ENPP6 NEDD1 ASXL2 LAMA1 MFAP1 TRMT6 MRTO4 ZNF804B MMUT KLB SF3B1 KIAA1671 PMS2 LIFR CD109 USP5 NWD2 PLK4 PIGN ABCF3 RPE SF3A1 RUVBL1 NSUN3 DLD CEP170 WDR36 TP53BP2 PYROXD1 TCP11L1 IFIH1 NBAS TRAPPC3 QTRT1 RECQL5 CHL1 PSMD2 PUS7 ADCK1 ZNF438 NUDT22 ALDH8A1 AASDH PTPRB TMF1 GALNT5 PDIA3 DAP3 MRPS7 THADA MCM8 CNTNAP4 MAMDC4 NARS2 XRCC6 BRCA2 PGM1 MASTL FREM1 CDHR2 RBM19 SZT2 CHD1L ALDH1L2 CPSF1 HERC6 ALG10 GPT2 XPNPEP1 COL7A1 CROT IRAG1 WDHD1 QTRT2 XPC KNTC1 UTP20 NUP107 TP53BP1 WRN NEMF USP53 PPP1R3A ZPR1 ETFDH RFC5 EIF2AK3 PSMA3 RNASEL IMPG2 SPAG1 NEK1 PMEL MYPN SMC1B NEK8 VPS53 TG DPYD NDOR1 CCT7 PSMA6 TFIP11 PDZK1 ALG12 PRMT9 ANKRD12 PRUNE2 MCM7 ATIC TAT DLAT SDAD1 DUS4L GLDC TBCE GLYCTK CAGE1 WDR91 PKHD1L1 ADAMTS16 AGK MAP1B DPYS CS FDFT1 PTPN22 PRKCSH ARPC3 MMS22L MCCC2 RECQL ZSWIM3 NOX3 DPAGT1 NMD3 SMC1A C2CD2 PDE6C ABCA12 LMBRD2 LTA4H ACTR10 DHX57 ECPAS PIWIL4 CEP164 PALM2AKAP2 UTP15 URB1 CTTNBP2NL CPSF2 DCLRE1A COL22A1 FN1 HMCN1 PIK3C2G KDR DRG1 MMRN1 CD180 MAP2 ABCD2 DDX56 CCT6A CP TMEM67 PAPLN LIG1 LAMB4 XDH SLC68A1 CD93 RIF1 ACOX2 TLR1 PRF1 EIF2AK4 PSMB6 KMT2C PARS2 ANLN WDR46 GNPTAB HMGCR NAA15 RINT1 ACO2 OPLAH RWDD2B CHEK1 DHX8 MAPKBP1 SLX4 TTI1 ALKBH8 POLK NOL11 NOS1 C2CD3 TAF5 NUP153 HSD17B4 RHBDD1 TYR SH3TC2 NCAPG CYB5R4 LMO7 ZRANB3 DRG2 DTX3L ELP1 DHODH POLR3B RRP12 CKAP5 GLI3 FTSJ3 UTRN PMPCB PSMG2 PES1 SPEN SLC7A9 TRMT2A POLG FKBP4 UFL1 FTO IK SLC39A12 NCAPD2 CDC7 KPNB1 ALDH2 IARS2 DNAJC10 DHDDS NCAPD3 PIK3C2A RFC2 VPS13C HEATR3 HGD TLR3 KIAA1755 PSMD3 ARAP2 LIAS TOPBP1 NUP214 SAXO6 WDR53 PATJ ARCN1 UBE3B PSMD1 NCOA3 COL4A4 CLSPN ALS2 GTPBP4 ENPP5 DHX9 AQR SGO2 VPS16 CD68 CENPE PKHD1 CAPN7 DNAJC17 ORC4 CCDC22 TCF20 ZFAND1 ARSK TCP1 DARS2 CEBPZ PDIA6 WDR11 HARS1 SACM1L UPF2 NCBP1 COPA VBP1 CD14 DIDO1 CCT5 AARS1 PRPF6 MIPEP RPA1 DSG2 PFAS MECR ALG1 CCT8 SPTY2D1 MTHFR FRAS1 CKAP2L ZMPSTE24 RREB1 TTF2 SYNE2 SMC5 SLC35B4 COPB2 HINFP TATDN1 GART ETNPPL PRPF19 NBN HEATR5B GALK2 PSMB4 PIGU ADAMTS18 PRIM1 AKAP6 SPTAN1 AK3 LRRK2 PSMD12 RRP9 GAS2L2 GPN2 NOL10 TMEM161B KRR1 PPIL2 TRPA1 DDB1 SDK1 MCM4 ADAMTS9 PA2G4 SKIC2 GEMIN5 STAB2 GMIP SPAG5 GALT EXOSC10 DCAF13 TRIT1 FANCB POLA2 LRPPRC SLC35B3 TSR1 FNDC7 SYNE1 CDK5RAP3 SND1 TMPRSS15 PTGES2 CHAF1B LUZP1 NOL6 DLST ROS1 DSC2 TSTD2 USP8 ADCK2 SNW1 NUP42 ATOSA HAUS5 SLC33A1 C1S TRNT1 DHX37 PEX12 LIG3 URB2 PTCD3 COG3 TAGAP GRWD1 ZZEF1 DDX54 NCOA6 LAMA4 SVEP1 KIAA0586 SPTLC1 MAEA CEP95 PPP5C WNK1 NHLRC2 EIF2B1 ZDHHC23 AVL9 STIL INPP5F IL31RA PMS1 RNF14 AASS TRMT11 DDX11 SLC25A40 CCS ATP2C1 F13A1 DNAJC16 PSAT1 SOD2 SYNPO2 EVPL RPUSD2 DDX47 SBF2 ANKZF1 UBA6 DPH5 PARP9 MCM5 PSMD6 RAE1 TBL3 SMC2 ERCC4 SH3D19 SEC16B ENPP3 FANCM TRPM7 DIS3 ALDH4A1 OTUD6B ATM PSMC3 GPR155 HEATR6 FARS2 HACL1 AFAP1L2 ECD TEX15 ZNF318 EFTUD2 MTREX ALG2 EIF3CL FLII SRP68 ITGB4 RBM22 APOB MTOR WDR12 ALPK2 NRROS CCP110 LARS1 BRAP ZBTB24 NCOA4 EFCAB6 CSE1L PREP POLR1A FGGY ANO10 GANAB VPS13D PKN3 HERC4 RNGTT RB1CC1 WDR89 PTPN13 HIP1 AP5M1 NIN FBXO30 MYO1D ALDH6A1 YARS1 PSMC5 CCT2 MTRR KIF26B ATP6V0B NOP56 EIF3I DGKE AARSD1 CASP8AP2 KNG1 VPS54 SEC13 NKTR CTTNBP2 OSBPL1A SHROOM3 RBSN ARHGAP31 EEF1AKMT1 INTS11 CYC1 MMACHC ZW10 CIITA POLD1 MYO6 MCMBP NAE1 PLAT BTBD8 LAMA3 EPRS1 SACS ZNF622 TEP1 MSH4 FAT2 METTL13 ABCC10 C6 DNAJC2 HEATR1 CNDP2 PPL LTBP2 MDH1B ATAD5 CHMP6 DTYMK PIGA GMPPB ASCC2 KIF15 PSMB2 OPTN MKKS SI EXOSC2 SEC31A KYNU TSFM SNF8 DHX15 FAM120B ITGAL COBLL1 PAPSS1 FARSB PSMD9 CCDC124 LMTK2 COPG1 TMEM131 ADHFE1 GCC2 GRTP1 TALDO1 CPAP ESCO1 LIG4 MYO5C PPP2R3A CLCA2 POMT2 RTTN DNAH5 CMYA5 TLR2 FH SPG11 MLH3 MERTK ESPL1 HEATR4 CHID1 ATP5F1C UBA1 IPO4 APAF1 MCM6 RIOK1 DHX29 ZNF638 USP32 XIRP2 GTF2H3 ADAT1 SCP2 MLH1 SGPL1 USPL1 SEC23A PRPF31 SPAG17 STK36 IL18RAP POLR3A C7 PDCD11 ZUP1 BLM MDN1 PIK3C3 WDR70 GBF1 DNAJC9 AKAP9 LYST GPD2 CPT2 PLRG1 PSMC4 ABCE1 WDR3 SNX13 SLC60A2 ZBTB40 TCTN2 UBA3 BLOC1S5 MOSPD2 THNSL1 SCN9A GSS RBBP8 NOC2L KANK4 PSME4 BCS1L CWF19L1 PHF3 MCM3 DCLRE1C SLC3A2 TRMT61A SF3A3 PDPR DNAH11 PSMD11 LRWD1 CENPC CUBN ITGA1 CFAP70 ASCC3 ERCC6 ANK2 ODC1 TRMT1 CCDC80 EGFLAM FKBP15 RPF2 STAB1 GGCX CEP350 PARD3B GPN3 STIP1 DNA2 CDON KLHDC4 CSF3R PPAN-P2RY11 SNRNP40 SMC4 COG2 ELP2 FOCAD SCFD1 HIP1R ANKRD55 MYOCD PKD1 ASPM HSPA5 NOD1 ADK GPR179 DPY19L3 TTC12 EIF2A LY75 MPDZ GTPBP10 FYCO1 AGL RMI1 MCM2 SLC26A2 DHTKD1 RP1 ALDH18A1 PLB1 SLC30A5 PAM POLR2A NGLY1 DHX35 CIAO1 ALMS1 XAB2 EXOC1 BPNT1 SAE1 ZNFX1 ATP6V1E1 FGD6 ZNF646 TARS1 SFI1 NRAP LCT EIF3H METTL2B MTX2 RPUSD4 ZDHHC6 CEP68 FYB1 TRIP11 TIMELESS PHLPP2 SLC26A8 NUDT15 TDRD7 DMXL1 MTR IFT122 AOX1 PITRM1 DNAJC13 VAC14 VPS13A AHSA1 INTU LAMA2 SYNJ1 ORC3 CDC23 SPHKAP SASH1 PLAA EIF2D PRPF8 C8A SEC31B HIVEP2 SLC39A9 RIPK1 FEN1 DMXL2 MTMR9 CDK5RAP2 PIK3R4 RETSAT POLR2B PIGM LPCAT3 IPO11 ADGRV1 NSUN2 AMT NTMT1 RIPK2 CCDC191 EIF2S3 ALG8 MON2 NOL8 CEP290 TMEM91 CCT4 WASHC4 VPS35 EXOSC7 SRPRA HIVEP1 PLA2R1 CEP126 IL10RA IGSF10 MYCBPAP GOLGA5 MST1R REV3L MOCOS RFC3 PWP1 NSRP1 ENAM TRPM6 TBC1D7 ALG5 FRMD8 PDZD2 BTAF1 TPP2 CNTRL FILIP1L WARS2 USF3 PRDM2 PPWD1 KIF20B HPS5 PRMT7 VPS41 VPS13B KARS1 LAMC2 ETAA1 ZFYVE26 OAT BPNT2 SLU7 COPB1 NHS SMYD4 ATMIN NUBP1 PPME1 SART3 PLEKHG1 THSD7B POP1 RARS1 SNRNP200 FCSK SERAC1 ACP6 POLA1 ITGA2 PEX1 PDIA4 MSH2 CTR9 ALPK1 ALG11 STXBP4 EXOC3 PGGT1B CFAP43 SCN7A GFM1 CTSC USH2A TDRD6 MANBA VWA2 CDC40 GCLC GPATCH1 UMPS PDCL3 BRCA1 YKT6 ABCA4 DDX52 IFNLR1 ZNF142 COL6A3 OGFOD1 NEDD9 CHGB
Column: peerj-05-3712-s003.xls-TablsS6-Unnamed_3
Caption: protein complexes (CORUM)” database (Ruepp et al., 2010) and generated multiple control datasets (Tables S2–**S4**)  Supplemental Tables 4–7  Click here for additional data file

Genes (1175): CEP68 PXMP4 WASHC5 TRMT5 HYAL2 CEP164 SKIC2 TMEM129 PARP9 NEMF SACM1L RCL1 UBXN6 IL10RA APAF1 PLA2R1 MCMBP COG1 TRPM6 CCT4 SSRP1 MST1 BBS12 IL33R LTV1 FLII TTC27 BUD23 RECQL5 MAP1B MYRIP IGF2R ITGA2 PRMT5 MCM2 LTN1 BUB3 LIAS RTTN SLC33A1 DPAGT1 SSH2 ABCF3 NUBP1 WARS1 MTOR USP5 SLU7 ALAD POLD2 BPNT2 NUP153 SMC2 VWF GEN1 KIAA0586 SLX4 WDR53 CLSPN VPS4B GART POLR2A MYO19 PSMB7 AGPS ATMIN GMPPB ITFG1 DNAJC17 PNKP APC CHD9 TWF1 OTOG GMPPA MYOM3 GALC MND1 NUP188 MDH1 CTH EMILIN2 DDX23 PKDREJ ITGA4 PIBF1 CFI ETAA1 SYNPO2 LARS1 ADPGK MTR ENPEP UROS XIRP2 GLI3 ZMYND10 ZNF638 PWP1 LLGL2 MIPEP DDX47 FNTB GANAB MMS22L STAB2 MAEA CCP110 AFAP1L2 ARHGEF37 WDR91 HEATR5A ENO1 CHAF1B TMX2 SMPD2 CIP2A GPR55 SACK1B AATF CTNNBL1 PSMB6 DNMBP FBXO30 PLOD3 LUZP1 EIF2D SNCAIP TJP2 HAGH PSMA5 AKAP11 GNL2 VCAN TECPR2 PHKA2 COL24A1 JCAD PITRM1 MST1R SETDB2 POLA1 WDR31 GALT ASNSD1 AMT NSD1 ARHGAP29 CDK5RAP2 WDR70 AARS1 C2CD3 PRPF31 PSMC2 TEP1 ARHGAP21 IFT122 FGGY ZNF142 COPG1 CDC45 ENPP3 RUVBL2 PIK3AP1 ZNF451 AP5M1 CEP162 PIK3R5 SPTBN1 UTP15 PTPN13 MCM10 KIAA0753 GSS EEFSEC HYKK UBA6 DCAF13 GDI1 CHGB ARFGEF3 RABGGTB KPNB1 ETF1 CUBN PRDM2 MASP2 VEZT IMPG2 XRCC6 CDCP1 SMC5 MTMR3 POLR2C INTS2 MRM3 IPO4 LIFR TOMM70 DMAP1 TRMT1 MLH3 PLAT GPLD1 TEX2 MCM3 MAP2 CHORDC1 DHX57 ERCC6 HPS5 TEX15 NSMAF ATP6V1D POLE TRRAP TRAFD1 HINFP UTP20 NUDC TAGAP FREM1 ELP1 USH2A RFC1 CDH17 TBC1D23 TTLL12 WDR46 UTRN NUP210 ZNF318 PRKDC NLE1 DCTN2 MAP3K19 AOX1 FKBP4 MRI1 F8 HYOU1 NRAP MOGS EXPH5 C5 THADA NPHP4 ELOB H6PD CCT8 CPT2 FAM135A FKBP15 JMJD1C UNC5B RP1 SGO1 WDFY2 TTC12 THG1L ADCK1 RBM19 PSMB5 BMP10 STIL SAXO6 TCP11L1 QSER1 NOP56 MGA G6PD DDX52 STK36 ACTR2 ZPR1 RNASEL COPA KDR BLM PDIA6 CCS C2CD2 DNAJC9 OSGEP GCLC SYMPK RPA1 CD180 PIGN CLCN7 RAB11B ASPA CDH16 WDHD1 RPLP0 PSMD12 PSMD11 RUSC2 RBBP8 UTP23 BTBD8 ADK RFX6 TTC38 DCAKD MANBA PPP5C TTC4 PLB1 NRROS FARS2 SLC25A32 UNC50 RIPOR3 HSP90B1 NNT STAB1 HDLBP MAMDC4 ADAMTS9 ADCK2 CFLAR POLG DIS3 HERC4 PSMD7 NCSTN DCSTAMP PAPLN POMT2 SPTY2D1 GFM1 UBA1 CC2D2A DCHS2 NCAPD2 TMEM67 ZZEF1 CIAO1 PIGA MTHFR APPL2 G2E3 RRP12 LAMB3 PARS2 PLEKHG1 IDH3A NOMO2 ODC1 ARMC6 RPF1 PSMC3 CPAP NEIL3 TGFBRAP1 PFKP TELO2 TGS1 ARMC2 COPB1 ADAMTS18 CMYA5 GPN3 SETX PPP1R3A TMEM144 METTL13 TBL2 INTU CDC5L HARS1 OPTN ABCE1 GPT2 TRAP1 MBD4 PMPCB MTHFD1 PSMA3 PUS10 NIF3L1 ASXL1 SPG11 KATNIP DAB2 RNMT SEC16A TBL3 XRCC5 NCAPG NEXMIF MYBBP1A PSMD9 NHS EXOC4 ACTR6 CDC40 FANCI GFM2 WDR75 NFE2L2 RYR3 PRMT9 SMYD5 ATP9B PGM3 MCM6 DNTTIP2 ATP2C1 ATPAF2 SNW1 EFTUD2 ANKZF1 FTSJ1 ESS2 CDH19 TBC1D31 ARSK DRG1 OSMR NOL6 CLP1 C6 FYCO1 TNC MERTK PAH ERCC4 SGO2 N4BP2 CARS1 PNO1 CLCA2 PSMD5 SART3 KANK4 DNA2 MFAP1 PALM2AKAP2 TMEM131L WDR43 GFRAL BYSL ALG11 TDRD7 MYCBPAP MDH2 COL4A4 MYO5C PRF1 CCT5 OTOA MTERF3 DCLRE1A DNAH3 NHSL1 RFT1 DLAT NCF2 ITGA3 PES1 TRIT1 AHR PKHD1L1 TROAP DDX1 SPEF2 TRPS1 USP39 DNAH11 ARHGEF18 GUF1 TARBP1 ZSWIM3 C1S CTTNBP2 SOD2 PIK3C3 PLEKHH2 FARSA ALPK1 DSE BBS7 CCDC191 TXNDC16 PLRG1 HSPBAP1 IL18RAP URB2 PGS1 ETFDH ORC3 EXOSC7 LMAN1 TOPBP1 ACOT8 PARP1 ADGRV1 NAT10 POFUT1 HIVEP1 COG4 ACO2 DMXL1 NMD3 COG3 PDCD6IP TC2N SLC25A40 LPCAT3 CILP GPATCH1 COL19A1 TRMT61A RIPK1 CORO7 UTP11 FNDC7 CCT2 BCDIN3D PDCD11 DOCK10 BROX XPO1 FTSJ3 ZNF622 BAIAP3 RARS1 ACTR10 PIK3C2B RUBCN EIF3CL MTMR9 ARHGEF11 BLTP3B PSAT1 LAMA1 MCTS1 TYW2 DPYD NMT2 CNTRL TTI1 TNFAIP3 SEC31B NPC1 LAMC2 NGLY1 UGGT1 SNF8 MLH1 TLR6 ZNF804A CWC27 UMPS MARF1 ARSG HYDIN CCDC80 POLR3A FRG1 TMEM200A EIF2S3 PSMC4 WDR7 GPATCH3 HEATR6 RPS3A KCTD3 ERCC3 MTERF2 ERGIC3 CEP85 ORC4 RAB3GAP1 NCAPG2 SASH1 EIF2A MDN1 DDX24 DHX58 AASS DYNC2LI1 SEC16B STON1 FBXO40 PMPCA ESD SEC13 EFCAB7 RPAP1 EGF VPS16 DMXL2 EIF5 TP53RK HGD KYNU LMTK2 SH3BP4 GCM2 SLC68A1 CDK7 DSG3 SSH1 EXOC1 CPSF3 PLA2G15 PARP14 FAT1 NTMT1 E2F8 NOC2L DDX56 VRTN GPR156 TG MCM7 ANLN ABHD16A DNAJC2 PEX1 KRR1 EIF3I VPS53 SF3B3 ZNF804B FILIP1L SLC35B4 POLD1 LRR1 CNOT1 TMF1 DRG2 NCOA3 NEK1 EXD2 CCDC110 VPS11 JMJD6 ASXL2 PAN2 LYST BARD1 DNPEP PSMB1 IL20RA HTT MFSD6 GRWD1 VPS8 OLA1 SFI1 MARS2 ZCCHC8 TDRD6 LY75 UFL1 CRNKL1 TAT CKAP2L MASTL BRF1 MON2 NIP7 ADAT1 ALG8 PRIMPOL ALG3 EXOC3 MRTO4 GMCL2 POLR3C PARD3B FREM2 ATRIP ALG6 URB1 ARCN1 RNGTT FGD6 EXOSC10 MSH2 IK IMP4 POLR1A F13A1 BBS2 XAB2 GLDC CASS4 METTL1 SRP72 NEDD1 CD109 CEP70 GLCE IARS1 PIGK CASP8AP2 ZSWIM2 MTBP ZHX3 MCM5 NIT2 EIF2AK3 EBNA1BP2 PIGU FAABTP OPLAH FANCD2 IQCB1 PSMA4 FAM186B HEATR1 PSMD3 MSH4 ALG2 LTBP2 POLQ LMO7 CUL9 ENO4 POP1 PTPN22 EIF3D ARMC3 NOS2 RFC5 AHSA1 EIF3H COBLL1 NBAS PA2G4 KLHDC4 CTSC HEATR5B RAD54L UGDH AGL TMEM214 UPB1 TRIP4 JKAMP TP53BP1 DOP1B COQ8A SEC23A ALKBH8 CCT7 GLB1 TTC5 MTREX ADHFE1 VPS33A PMS1 SMC4 CMTR2 NOC3L SHROOM3 HPS1 FANCM ELP2 LIMA1 BRCA1 DDX11 HSD17B10 DHPS PIGM WDFY3 DHX15 ALG1 SIGLEC1 MSH6 CEBPZ DNAI3 LCT GNPTAB SMC1A KNG1 PRKCSH CWC15 TRMT10A NCAPD3 HACL1 BUD13 ATR GTF2H4 COL6A3 CS IPO5 DEPDC7 INTS7 PRPF6 BLTP3A PSMD1 ATP5F1C RPAP2 MRPS30 SCFD1 HAUS3 HMGCS1 FOCAD VPS13D ANKRD12 PUM3 UAP1 VPS13C HELB FANCB CAPN10 SCCPDH FGG CFAP65 METTL2B TDP2 CCDC124 IGSF10 RFC3 PEX10 SUPT4H1 NOL10 BRCA2 ITGA1 SLC30A5 TBCK DHX8 RPL4 ITPRID1 RRN3 HADHB RAB3GAP2 VTA1 KMT2C WASHC4 FA2H EVPL SMC3 NUP205 SRP68 PDCD2 EIF3B HSD17B4 ALG10 EFCAB6 MDH1B LMBRD2 GPD2 AFF1 PSMB2 PPWD1 TTF2 STX5 SELENOI STN1 CCT3 VAC14 VPS54 NOL11 TLR3 DOHH CGNL1 ERBIN UGGT2 IARS2 A2M MAK16 SMYD4 FRAS1 RAG1 PUS7 DALRD3 PEX7 PKHD1 DAP3 PCSK5 VPS35 NBN PRPF19 TOP3A CDK5RAP3 SYNJ2 CYB5R4 PPIL2 ENAM CPT1A DDX55 CEP135 RIOK1 FEN1 SRPRB CEP126 PSMB4 NUP93 WDR44 PEX12 GALNT5 PELO UBR7 DHTKD1 WDR19 PIGB MAD2L1 GAS2L2 STK16 APEH GTF2H3 CPSF1 GPN2 CWF19L1 INPP5F FARSB OS9 FAH ADCK5 PSMD6 QTRT2 LRRK2 RIOK3 NUP133 LINS1 CEP152 TXNDC11 DLST PAPPA MPEG1 VPS41 HPS4 TIPRL GLMN PIK3C2G POLL NDC1 RWDD2B BTAF1 NCLN ORC6 PLBD2 EIF2B2 UPF2 NOSIP MACC1 STX16 CANT1 ALG5 OTUD6B QTRT1 NOP14 SLC38A12 GCN1 EGFL6 GLB1L CDK2 COPB2 POGLUT2 TOE1 SPAG17 RAE1 CEP170 NPAT RMI1 ARHGAP31 SYTL2 RIF1 RBM22 ACAT1 METAP2 TCP1 NOP58 TRMT6 SPHKAP USP53 LCMT1 CROT SENP8 NDOR1 MKKS CSE1L ALDH9A1 HEATR3 PLAA PRMT7 AASDH GTF2H1 KNTC1 ERBB2 MTRR IBTK KIAA1755 CNDP2 PLBD1 HIVEP2 TSPEAR USP40 VPS13B THSD7B SQLE ASCC3 CHD6 ZFYVE26 CDON BRAP SFXN2 DDX54 AVL9 SPAG1 ORC5 HNMT XPC CEP97 FICD TSR1 PRPF4 MTTP USP8 TCTN2 KIF20B WDR35 EXOSC3 ASCC2 PLA2G4B PRUNE2 LLGL1 RPF2 SEC23IP NUP37 DOLPP1 CEMIP2 EEF2K ESPL1 TRAK2 NAGK PALB2 CCT6A TANC1 P3H2 PEPD HMCN1 SLC39A9 XPNPEP1 OPA1 METTL4 COPS6 DNAH5 SNRNP40 EIF2B1 FGA NCOR1 MMRN1 EIF3F APOB ZNF646 NCOA4 DDX49 LRBA BCS1L COQ6 LRIT2 SND1 PRIM1 ATM DHX37 CHD1L GANC DIAPH3 MCM3AP DYM LIG4 GEMIN5 SH3TC2 UROC1 ZNF277 KIF15 NUP155 GTF2B POLR3H TUT7 MYPN RPL18 AMACR NID2 ATP6V1E1 COL16A1 SDAD1 MSTO1 SNRPA1 ATG7 UGP2 KIF3A AMDHD1 SLC35C1 MBOAT7 THSD7A ERN1 BMS1 ATP6V0B TARS1 LAMC3 WDR72 WBP4 ZRANB3 MYOF DHODH RFC2 LAMB2 ATAD5 ZNF292 BAZ2A ROS1 STIP1 SPAG5 SVEP1 DCAF1 TRMT11 REV3L ATP13A1 SF3A1 TSEN54 DNMT1 AKAP6 USP14 CENPC DTX3L ERAP1 ITPRID2 TBCB DLD NHLRC2 LTA4H OGFOD1 DNAJC13 AQR FITM2 CUL3 SUPT16H SPTLC1 DDB1 SH2D3C HSPA5 TINAGL1 PMS2 ECD PSMA6 AMOTL1 USF3 VPS18 NOB1 CDHR2 RUVBL1 STRAP SGPL1 PIGT RPS6KC1 SERAC1 ZFYVE16 CD101 WDR83 YKT6 SACS WDR3 IL4R ECPAS IL31RA CHMP5 WDR36 PTPN23 IQCH POLG2 VBP1 RGP1 GBF1 ALDH18A1 GTPBP4 PSMD2
Column: peerj-05-3712-s003.xls-TablsS6-Unnamed_4
Caption: protein complexes (CORUM)” database (Ruepp et al., 2010) and generated multiple control datasets (Tables S2–**S4**)  Supplemental Tables 4–7  Click here for additional data file

Paper: PMC5578374
